Paper: PMC11943152
Gene lists read by software from the paper's tables and supplementary files (Rummagene). Names were converted to human gene symbols, whatever the organism studied; row order is not kept.

Column: ijms-26-02756.nxml-Table_2-Gene_Mutated
Genes (10): HPS4, AP3D1, AP3B1, DTNBP1, HPS1, HPS6, BLOC1S6, HPS5, BLOC1S3, HPS3
